Paper: PMC9265217
Gene lists read by software from the paper's tables and supplementary files (Rummagene). Names were converted to human gene symbols, whatever the organism studied; row order is not kept.

Column: fimmu-13-894718.nxml--Genes
Caption: By searching the previous literature, we obtained 75 necroptosis genes in **Table 2**  Necroptosis-related genes were presentedALDH2CXCL1EZH2HMGB1NDRG2NR2C2PGAM5TLR2TLR4ALKAPPATRXAXLBACH2BCL2BCL2L11BNIP3BRAFCASP8CD40CDKN2ACFLARCYLDDDX58DIABLODNMT1EGFRFADDFASFASLGFLT3GATA3HAT1HDAC9HSP90AA1HSPA4ID1IDH1IDH2IPMKITPK1KLF9LEF1MAP3K7MAPK8MLKLMPGMYCMYCNOTULINPANX1PLK1RIPK1RIPK3RNF31SIRT1SIRT2SIRT3SLC39A7SPATA2SQSTM1STAT3STUB1TARDBPTERTTLR3TNFTNFRSF1ATNFRSF1BTNFRSF21TNFSF10TRAF2TRIM11TSC1USP22
Genes (75): EZH2, MAPK8, SLC39A7, TERT, BACH2, MYCN, TRIM11, EGFR, BCL2L11, HSPA4, BCL2, PGAM5, TNFSF10, HAT1, TLR4, MLKL, BRAF, TLR2, FLT3, CXCL1, FASLG, ALDH2, APP, NR2C2, PANX1, NDRG2, RIPK1, BNIP3, SQSTM1, FADD, OTULIN, TNFRSF1B, CD40, SIRT1, DNMT1, TRAF2, IPMK, TLR3, ALK, SIRT2, TSC1, ATRX, CASP8, KLF9, CFLAR, MYC, SIRT3, ITPK1, TNF, MPG, FAS, SPATA2, STAT3, AXL, HMGB1, HSP90AA1, TNFRSF21, RNF31, ID1, TNFRSF1A, LEF1, IDH1, GATA3, CDKN2A, DIABLO, RIPK3, IDH2, CYLD, STUB1, HDAC9, RIGI, USP22, MAP3K7, TARDBP, PLK1
